Source: Rummagene, which extracts columns of genes from supplementary tables. Genes are given as human symbols even where the study used another organism, and not in the table's order.

Genes (567): ABCA3, ABCA6, ABCA9, ABCG1, ABLIM1, ACSL5, ACSS1, ACTC1, ADAMTS14, ADAMTS2, ADAMTS3, ADAMTS5, ADAMTS6, ADAMTSL2, ADAMTSL3, ADGRD1, ADGRG6, ADH1B, ADH1C, ADORA1, AFF2, AFF3, AK5, AKAP19, AKAP5, AKAP6, AKR1C3, ALDH1A3, AMIGO2, ANGPTL1, ANKRD1, ANKRD33B, ANKRD37, ANKRD6, ANTXR1, ANXA3, APBA1, APLP1, AQP1, ARHGAP18, ARHGAP33, ARHGAP9, ARL15, ARRB2, ASB2, ASPA, ASPHD2, ASPM, ASPNAT, ATG9B, ATOH8, B4GALNT3, BACE1, BAMBI, BATF2, BCHE, BCL2, BCOR, BMF, BMP4, BMP6, BMPR1A, BMPR2, BOC, BUB1, C1QTNF1, C1orf115, C5orf46, CABLES1, CACNG6, CADPS2, CARMIL2, CASP1, CASS4, CCDC146, CCDC80, CCDC85A, CCL11, CCN2, CCN4, CCN5, CD226, CD274, CD300LG, CD58, CDC25B, CDH2, CDK15, CFHR1, CGN, CHD5, CHI3L1, CHRM2, CHST3, CIDEB, CKB, CLCA2, CLDN1, CLDN11, CLGN, CLIC2, CLIC3, CLSTN2, CMYA5, CNKSR2, CNN1, CNTFR, COL14A1, COL21A1, COL5A3, CPED1, CPNE5, CRABP2, CREB5, CRIP2, CRISPLD2, CRYAB, CSF2RB, CSRNP1, CSRP1, CTSH, CTSL, CXCL12, CXCL16, CXCL2, CYB561A3, DACT3, DCLK2, DENND2D, DEPP1, DES, DGAT2, DGKI, DIRAS2, DIRAS3, DLX2, DNAH2, DOK6, DPF3, DPYSL4, DSE, DSP, DTNA, DUSP1, DUSP2, DUSP8, EBF4, EDNRA, EFHD1, EFR3B, EGLN3, ELANE, ELFN2, ELMO1, ELN, EMILIN2, ENAH, ENC1, ENG, ENO2, EPB41, EPHA2, EPHB3, EPHB6, EPPK1, ERBB3, ESYT3, EVI2A, EVI2B, EYA2, F2R, FAIM2, FAM124A, FAM20A, FAM43A, FBLN1, FBLN2, FBLN5, FBXL16, FBXO32, FER1L6, FGF7, FGFR3, FGFRL1, FGL2, FIBIN, FILIP1L, FLRT3, FLT1, FMN1, FMN2, FMNL1, FMO2, FMOD, FNDC1, FNDC5, FOXC2, FRAS1, FRMD5, FRMD8, FRMPD4, FSCN1, FUT8, FZD1, FZD4, FZD8, GADD45B, GARRE1, GAS1, GATA2, GATA4, GATA5, GCH1, GCLM, GCNT1, GDF10, GDF5, GEM, GJA1, GJA5, GLI2, GLIS1, GMPR, GNA14, GNG11, GNG2, GNG4, GPC3, GPC4, GPR137C, GRAMD2B, GRB14, GREM2, GRIA3, GRIK2, GSE1, GULP1, GYS1, HACD1, HAND2, HBEGF, HCN4, HECW2, HES1, HES4, HEY1, HEY2, HHIP, HHIPL2, HKDC1, HMGA2, HOXA1, HOXA3, HOXB3, HOXB5, HRC, HSPA2, HSPB7, HTR2B, ID1, ID2, ID3, ID4, IGF1, IGF2, IGFBP5, IGSF10, IL13RA1, IL15RA, IL16, IL1B, IL33, INHBE, INKA1, INSRR, INSYN2A, IRF6, ITGA9, ITGB3, ITGB5, JAG1, JPH1, KALRN, KANK1, KANK2, KAZALD1, KCNB1, KCND2, KCND3, KCNE3, KCNK12, KCNK15, KCNK2, KHDRBS3, KIAA0040, KIAA1755, KIRREL3, KLHDC7B, KPNA2, KRT13, LAMP3, LDLRAD4, LFNG, LGI2, LIMCH1, LIMS2, LIN7B, LLGL2, LMO2, LRIG1, LRRC15, LRRC3, LRRC8B, LRRN4CL, LSAMP, LTK, LURAP1L, LUZP2, LYL1, MAFB, MAGI1, MAOA, MAP3K1, MAP3K9, MARCKSL1, MBP, MCAM, MCTP1, MEF2C, MEGF6, MEGF9, MEIS2, MEST, MEX3A, MEX3B, MGLL, MLC1, MME, MMP10, MMP11, MMP24, MOXD1, MRAS, MXRA5, MYB, MYL3, MYL7, MYLK3, MYOZ3, MYRF, NACAD, NALF1, NAV2, NCAM1, NCAM2, NCKAP5, NEBL, NEO1, NID2, NKD2, NOG, NOSTRIN, NOTCH3, NOX4, NPAS1, NPR3, NPTX1, NR4A3, NRK, NTRK3, NXPH3, NYAP1, NYNRIN, OMG, OXTR, PAPPA, PARD6B, PBX1, PCSK9, PDLIM3, PDPN, PDZRN3, PEG10, PENK, PFKFB3, PFKFB4, PGM2L1, PGM5, PIM1, PITPNM3, PKD1L2, PKIB, PKP2, PLAAT4, PLCB1, PLCB2, PLCE1, PLEKHA6, PLEKHF1, PLEKHN1, PLEKHO1, PLIN2, PLN, PLPP1, PLPP4, PLPPR3, PLSCR4, PLXNA2, PLXNA4, PODXL, POFUT4, POU2F2, PPFIA4, PPL, PPP1R14C, PRDM6, PRELP, PRKD1, PROCA1, PRR15, PRRG4, PRRX2, PRSS3, PRSS35, PRUNE2, PSG5, PSMB9, PTGES, PTGFR, PTH1R, PTK2B, PTN, PTPRB, PTPRN, PTPRQ, PTPRZ1, RAB7B, RAMP2, RAPGEF3, RARRES1, RASA4, RASGRF2, RASL11A, RASL11B, RAVER2, RFTN1, RGMA, RGMB, RGS4, RIMS3, RIN2, RIPOR3, RRAD, RSPO1, RTN4RL2, RXFP1, S100A1, SAA1, SAMD1, SAMD11, SARDH, SBSPON, SCARF2, SCG2, SCG5, SCN5A, SCN7A, SCUBE3, SDC4, SEMA3A, SEMA6B, SEMA7A, SESN3, SGMS2, SH3PXD2A, SH3RF2, SHROOM3, SLC14A1, SLC40A1, SLC43A3, SLC6A15, SLC6A17, SLC6A4, SLC7A2, SLC7A4, SMAD6, SMAD7, SMAD9, SMARCD3, SMIM43, SMTN, SMYD3, SNAI1, SOD2, SOST, SOX4, SPATA13, SPOCD1, SPRY2, SPRY4, SRRM3, SSBP3, ST3GAL5, ST6GAL1, STAC, STEAP1, STEAP2, STMN2, STXBP5L, SUCNR1, SVEP1, SYBU, SYNDIG1, SYNPO2L, SYT15, SYT7, SYTL3, SYTL5, TBX2, TBX3, TBX5, TFAP2A, TFPI2, TGM2, TIMP3, TINAGL1, TLE2, TM7SF2, TMEM119, TMEM132E, TMEM158, TMEM184A, TMEM217, TMT1A, TMTC1, TNFAIP6, TNFRSF11B, TNFRSF1B, TNNT2, TNS1, TPM1, TRABD2B, TRIB2, TRIM7, TSPAN11, TSPAN8, TSPOAP1, TTC9, TXLNB, TYRO3, UNC5B, USP35, VASH1, VDR, VEPH1, VPS13A, VWA1, WNK4, WNT4, WT1, XPNPEP2, ZBTB1, ZBTB46, ZFPM1, ZNF423, ZNF608, ZNF704
Column: 12964_2019_449_MOESM3_ESM.xlsx-Differential_BMP4-name
Caption: TGF-β1 or BMP4. At the cellular level, PCA showed a clear separation of the **3**  Additional file 3: Table S2. RNA-Seq results and differential transcriptome analyses of HPASMCs treated with TGF-β1 and BMP4. (XLSX 7595 kb)

Genes (1331): A2M, AASS, ABAT, ABCA6, ABCA7, ABCA8, ABCA9, ABCC3, ABCC9, ABHD17C, ABLIM1, ACE2, ACER2, ACKR3, ACKR4, ACLY, ACO1, ACOX3, ACSL5, ACSS1, ACSS3, ACTA2, ACTN1, ADAM12, ADAM19, ADAMTS1, ADAMTS10, ADAMTS14, ADAMTS15, ADAMTS3, ADAMTS4, ADAMTS5, ADAMTS6, ADAMTS7, ADAMTSL3, ADAMTSL4, ADCY1, ADCY7, ADGRA3, ADGRD1, ADGRG6, ADH1B, ADH1C, ADORA2B, AGFG2, AGT, AHR, AK5, AKAP6, AKAP7, AKR1C3, ALDH1A3, ALDH3A2, ALDH3B1, ALDH4A1, ALDH5A1, ALDH6A1, ALPL, AMIGO1, AMIGO2, AMOT, AMPD3, AMZ1, ANGPTL4, ANK1, ANK3, ANKLE2, ANKRD1, ANKRD29, ANKRD33B, ANKRD35, ANKRD37, ANKRD6, ANO7, ANOS1, ANPEP, ANXA10, AOX1, AP1M2, APAF1, APCDD1L, APLN, APLP1, APOBEC3G, APOL3, APOL6, AQP1, ARFGAP1, ARFGEF3, ARHGAP11A, ARHGAP18, ARHGAP20, ARHGAP25, ARHGAP29, ARHGAP6, ARHGEF3, ARID3A, ARID5A, ARK2C, ARL4A, ARMCX1, ARNT2, ARRB2, ASAH2B, ASIC1, ASPM, ATF3, ATG9B, ATOSB, ATP10A, ATP2A3, ATP2B4, ATP8B4, ATXN1, AXIN2, AZIN2, B3GALT2, BAALC, BATF2, BCAM, BCHE, BCL2, BCL3, BCOR, BDKRB1, BEX1, BFSP1, BGN, BHLHE40, BHLHE41, BICC1, BIN1, BIRC3, BMP2, BMP4, BMP6, BMPER, BSN, BST2, BTBD19, BTN3A2, C16orf89, C17orf107, C1QTNF1, C1R, C1RL, C1orf115, C3, C3orf80, C4A, C4B, C4orf46, C5orf46, C7, C8orf48, CA11, CA12, CACNA1H, CACNA2D3, CACNG6, CALB2, CAMK1D, CAMK2D, CAMKK1, CAMKMT, CAND2, CARD10, CARD11, CARD16, CARD9, CASP1, CASS4, CASZ1, CAVIN1, CAVIN2, CCBE1, CCDC122, CCDC39, CCDC69, CCDC71L, CCDC85A, CCL11, CCL2, CCN2, CCN5, CCNYL1, CD14, CD244, CD302, CD34, CD74, CD82, CDC25B, CDC42EP4, CDC6, CDCA4, CDCA7L, CDCP1, CDH2, CDH3, CDH4, CDH5, CDK15, CDK18, CDK5R1, CDKL5, CDKN1C, CDKN2B, CDON, CDYL2, CEACAM1, CEBPD, CELF2, CELSR1, CEMIP, CENPP, CERS4, CFAP96, CFB, CFH, CFHR1, CFI, CGNL1, CHAC1, CHEK2, CHI3L1, CHI3L2, CHMP4A, CHRM5, CHRNB1, CHST11, CHST15, CHST6, CHSY3, CILP, CILP2, CITED2, CKB, CKLF, CLCA2, CLDN1, CLDN11, CLDN14, CLEC2B, CLIC2, CLIC5, CLTCL1, CMPK2, CMTM3, CNKSR2, CNKSR3, CNN1, CNTNAP1, COL10A1, COL11A2, COL12A1, COL14A1, COL15A1, COL16A1, COL1A1, COL1A2, COL20A1, COL21A1, COL22A1, COL4A1, COL4A2, COL4A3, COL4A4, COL5A1, COL5A2, COL5A3, COL6A1, COL7A1, COL8A2, COLEC12, COLGALT2, COMP, COQ8A, CPA4, CPAMD8, CPED1, CPXM1, CREB3L2, CRIP2, CRISPLD1, CRISPLD2, CRLF1, CRYAB, CSDC2, CSF1, CSF1R, CSF2RB, CSGALNACT1, CSMD2, CSRNP1, CSRP1, CTH, CTNNAL1, CTPS1, CTSC, CTSH, CTSK, CTSL, CXCL1, CXCL16, CXCL2, CXCL3, CXCL5, CXCL6, CXCL8, CXXC5, CYB561A3, CYBRD1, CYGB, CYP27A1, CYP4X1, DAAM1, DAAM2, DACT1, DACT3, DAPK1, DBP, DCBLD1, DCDC2, DCLK1, DCLK2, DDIT4, DDR1, DENND2A, DENND2D, DEPP1, DEPTOR, DGAT2, DGKB, DGKI, DGLUCY, DHRS3, DIRAS3, DKK1, DLC1, DLX2, DNAH2, DNAH5, DNAJB9, DNM3, DOCK10, DOCK11, DOCK4, DOK3, DOP1B, DORIP1, DPEP1, DPP4, DPYSL4, DRP2, DSC3, DSP, DTNA, DTWD1, DTX1, DTX3L, DTX4, DUSP2, DUSP4, DYSF, E2F7, EBF2, ECM2, EDIL3, EDN1, EFHD1, EFNA5, EFNB1, EFNB3, EFR3B, EGFL8, EGR2, ELANE, ELAPOR2, ELFN2, ELMO1, ELN, EMP1, ENAH, ENC1, ENO2, ENOX1, EPAS1, EPGN, EPHA5, EPHB1, EPHB3, EPHB6, EPHX2, EPPK1, EPSTI1, ERG, ERN1, ERV3-1, ETV5, ETV7, EVA1A, EVI2A, EVI2B, F2RL2, F2RL3, FABP3, FAIM2, FAM107A, FAM131C, FAM13C, FAM149A, FAM177A1, FAM180A, FAM184B, FAM20A, FAM234B, FAM78A, FAM89A, FANK1, FAR2, FAT3, FAT4, FAXDC2, FBLN1, FBLN7, FBN1, FBXL22, FBXO32, FBXO6, FER1L6, FES, FGD4, FGF2, FGF5, FGF7, FGFR3, FGL2, FHOD3, FIBCD1, FIBIN, FICD, FILIP1, FLRT3, FLT1, FMO2, FN1, FNDC1, FOXRED2, FOXS1, FRAS1, FRMD6, FRMPD4, FSCN2, FST, FSTL3, FUT8, FZD8, GABRE, GADD45B, GALNT10, GALNT15, GALNT16, GAS1, GASK1B, GATA4, GBP2, GBP4, GCNT1, GCNT4, GDF6, GDNF, GEM, GFPT1, GGT5, GJA1, GJA5, GLI1, GLIPR2, GMPR, GNA14, GNAL, GNG11, GNG7, GNPDA1, GOLGA3, GOLGA6L9, GPAT3, GPC6, GPER1, GPNMB, GPR37, GPR4, GPR68, GPRASP1, GPRC5B, GPRC5C, GPRIN3, GRAMD1B, GRB10, GREM1, GREM2, GRIA3, GRK5, GSDMB, GSDMD, GSG1, GSN, GSTM4, GSTO2, GSTT2B, GTPBP2, GUCY1B1, GXYLT2, GYPC, H2BC12, H2BC5, H3C6, HABP4, HAP1, HAPLN1, HBEGF, HDAC9, HEBP1, HECW2, HERC6, HES1, HGF, HHIP, HIC1, HILPDA, HKDC1, HLA-F, HMOX1, HPD, HPN, HPSE, HR, HS3ST3A1, HS3ST3B1, HSBP1L1, HSD11B1, HSD17B1, HSPA13, HSPA2, HSPB1, HTR2B, ICAM1, ID1, ID3, IFFO2, IFI44L, IFIH1, IFIT1, IFIT2, IFIT3, IFITM1, IFITM2, IFITM3, IFNE, IGF1, IGF2, IGFBP3, IGFBP4, IGFBP5, IGFBP7, IGSF10, IL11, IL15RA, IL17RD, IL18R1, IL1B, IL1R1, IL20RB, IL21R, IL32, IL33, IL33R, IL34, IL6, IL6R, IL6ST, IL7, IMPA2, INHBA, INHBE, INKA2, INPP4B, INSIG2, INSYN2B, IQCJ-SCHIP1, IQSEC3, IRAG1, IRAK3, IRX3, ISLR2, ITGA11, ITGA5, ITGA8, ITGAV, ITGB1BP2, ITGB3, ITGB4, ITGB8, ITGBL1, ITLN1, ITLN2, ITPKB, ITSN1, IVNS1ABP, JADE1, JADE2, JAK3, JUNB, KANK1, KANK4, KCNC3, KCND1, KCND2, KCND3, KCNE3, KCNK12, KCNK15, KCNK2, KCNN4, KCNS3, KCTD11, KCTD15, KCTD8, KDELR3, KDR, KEL, KIAA0040, KIAA1217, KIF5A, KIT, KITLG, KLF10, KLF15, KLHDC7B, KLHDC8B, KLHL23, KLHL30, KPNA2, KRT16, KRT17, KRT19, KRT34, KRT7, KRT81, KRT86, KSR1, L1CAM, LACC1, LAG3, LAMA3, LAMA4, LAMA5, LANCL2, LAP3, LAYN, LCA5L, LCNL1, LDHA, LDLR, LDLRAD4, LECT2, LEFTY2, LEP, LEPR, LETM2, LFNG, LGALSL, LGMN, LGR5, LHFPL6, LIFR, LIMCH1, LIMK2, LIMS2, LIPA, LIPG, LMO2, LMO3, LOX, LPAR1, LPAR2, LPIN1, LRFN5, LRP4, LRRC1, LRRC15, LRRC20, LRRC32, LRRK2, LRRN3, LRRN4, LRRN4CL, LSAMP, LSM11, LSS, LTBP1, LTBP2, LXN, LYNX1, LZTS1, MACROD1, MAF, MAFK, MAMDC2, MAMDC4, MAMLD1, MAN1A1, MAN1C1, MANSC1, MAOA, MAP3K12, MAP3K5, MAPK10, MAPRE2, MARCKSL1, MATN2, MATN3, MBOAT2, MBP, MCC, MCCC1, MCUB, MDFI, MECOM, MEGF6, MEGF9, MEIS1, MELTF, MEST, METTL24, MFAP3L, MFSD2A, MGARP, MGST1, MICAL2, MID1, MISP, MITF, MME, MMP11, MMP16, MNMIP1, MOSPD1, MRAP2, MRC2, MRGPRF, MRO, MSR1, MT2A, MTMR10, MTSS1, MX1, MX2, MXD1, MXRA5, MYB, MYCL, MYCT1, MYH2, MYH3, MYLK2, MYO9B, MYOC, MYORG, MYOZ2, NABP1, NALCN, NAMPT, NAPEPLD, NAPRT, NCALD, NCAM2, NDST1, NEDD9, NEGR1, NEK10, NEK7, NFASC, NFIA, NFYB, NGEF, NID2, NINJ2, NIPAL1, NKAIN4, NKD1, NKD2, NKX3-2, NLRP1, NMNAT2, NOTCH3, NOVA1, NOVA2, NOX1, NOX4, NOXA1, NPAS2, NPPB, NPR1, NPR3, NPTX2, NR1H3, NR2F1, NRBF2, NRIP3, NRROS, NRXN3, NT5DC1, NT5DC2, NTM, NTRK3, NUAK1, NXPH2, NXPH3, NXPH4, OAF, OAS1, OAS2, OAS3, OBSCN, OGFRL1, OGN, OLFM2, OLFML1, OLFML2A, OLFML2B, OMG, OSBP2, OSBPL10, OSR1, OSR2, OSTC, OTX1, P2RX1, P2RX6, P2RX7, P3H4, P4HA1, P4HA3, PABPC4L, PADI2, PALLD, PALM, PARM1, PARP10, PARP14, PBX1, PC, PCDH1, PCDH10, PCDH18, PCDHGC3, PCED1B, PCK2, PCSK1, PCSK6, PDE1A, PDE3A, PDE4B, PDE4C, PDE7B, PDGFA, PDGFD, PDGFRA, PDLIM2, PDLIM3, PDP1, PDPN, PDZK1IP1, PEG10, PENK, PFKFB3, PFKFB4, PFKP, PGBD5, PGM2L1, PGM3, PGM5, PHLDA1, PHLDB1, PHYHD1, PI16, PID1, PIEZO2, PKD1L2, PKIG, PKP1, PKP2, PLA2G4A, PLA2G4C, PLAAT3, PLAAT4, PLAC8, PLAT, PLAU, PLAUR, PLCB1, PLCB4, PLCL1, PLD1, PLD5, PLEK2, PLEKHA4, PLEKHA6, PLEKHG3, PLIN2, PLK2, PLK3, PLOD2, PLPP3, PLPP4, PLXDC2, PLXNA3, PLXNA4, PMEPA1, PNMA8B, PNPO, PODN, PODNL1, POPDC2, PPFIA4, PPFIBP2, PPIF, PPL, PPME1, PPP1R13L, PPP1R3B, PPP1R3G, PPP4R4, PRDM1, PRDM11, PRELP, PREX1, PRG4, PRIM2, PRKAB2, PRKAR1B, PRR5L, PRR9, PRRG1, PRRG4, PRRT4, PSEN2, PSG4, PSMB8, PSMB9, PSME1, PTCHD4, PTGDS, PTGFR, PTGIR, PTGIS, PTGS1, PTGS2, PTHLH, PTK2B, PTN, PTPDC1, PTPRE, PTPRN, PTPRQ, PTPRZ1, PTX3, PWWP3B, PXDC1, PXDN, PYCR1, QPCT, QPRT, RAB11FIP1, RAB11FIP4, RAB27B, RAB3D, RAB3IL1, RAB43, RAB7B, RAC2, RALA, RARRES1, RASEF, RASGEF1B, RASGRF2, RASGRP3, RASL10B, RASL11A, RASL11B, RASSF5, RBM47, RCN3, RDH10, RELT, REM1, RESF1, RFLNB, RGMA, RGS5, RGS9, RHOU, RIMS3, RIPOR3, RNASE1, RND2, RNF125, RNF128, RNF144B, RNF152, RORA, RPP25, RPS6KA1, RSAD2, RSPO1, RTN4RL2, RUNX1, RUNX1T1, RUSC2, RXFP1, S100A3, S100A4, S100A6, S1PR1, S1PR3, S1PR5, SAA1, SAA2, SACS, SALL2, SAMD11, SAMHD1, SARM1, SBSN, SBSPON, SCG2, SCG5, SCN3B, SCUBE2, SCX, SDC1, SDC4, SEC14L2, SEC24D, SECTM1, SELENBP1, SELENOP, SELPLG, SEMA3A, SEMA3B, SEMA3C, SEMA3F, SEMA6B, SEMA7A, SERPINB6, SERPINB9, SERPINE1, SERPINE2, SERTAD1, SERTAD3, SERTAD4, SESN2, SETMAR, SGCG, SGSH, SH2D5, SH3BGR, SH3PXD2A, SH3RF1, SH3RF2, SHISA3, SHISA4, SIK1, SIRPB1, SKA1, SKI, SKIL, SKP2, SLC13A5, SLC14A1, SLC15A3, SLC17A9, SLC19A2, SLC19A3, SLC1A4, SLC22A15, SLC22A23, SLC22A3, SLC25A22, SLC25A27, SLC25A45, SLC26A2, SLC27A5, SLC2A1, SLC2A12, SLC2A9, SLC35E1, SLC35F2, SLC38A4, SLC38A5, SLC39A8, SLC40A1, SLC41A2, SLC43A3, SLC4A4, SLC6A4, SLC7A14, SLC7A2, SLC7A4, SLC7A5, SLC7A8, SLC9A9, SLC9C2, SLIT3, SMAD3, SMAD6, SMAD7, SMCO4, SMIM1, SMIM10, SMIM3, SMOC1, SMTN, SMURF1, SNAI1, SNAI2, SNX25, SNX30, SOCS2, SOCS5, SOD2, SOD3, SORCS2, SORL1, SPAG4, SPARC, SPATA13, SPHK1, SPIN2A, SPOCK1, SPON1, SPRY1, SPTBN4, SPTLC3, SRPX, SRPX2, SRRM3, SSC5D, SSTR1, ST3GAL1, ST3GAL5, STAC3, STAMBPL1, STAP2, STARD5, STEAP1, STEAP2, STEAP3, STK38L, STMN1, STMN2, STOM, SULT1A1, SULT1A2, SUSD3, SVEP1, SYDE2, SYNDIG1, SYNE1, SYNE2, SYNGR1, SYNM, SYNPO, SYNPO2, SYT15, SYTL2, TAGLN, TBC1D4, TBC1D8, TBX18, TBX3, TCEA3, TCEAL1, TCEAL7, TCP11L2, TDRKH, TENT5A, TENT5C, TES, TET3, TFPI, TFPI2, TGFB1, TGFB3, TGFBI, TGFBR3, TGM1, THBD, THBS2, THSD4, TIAM1, TICRR, TIMP3, TIPE3, TJP2, TLCD1, TLCD2, TLE2, TLR3, TM4SF1, TMC7, TMCO4, TMCO6, TMEM100, TMEM106A, TMEM119, TMEM132B, TMEM140, TMEM144, TMEM158, TMEM171, TMEM178B, TMEM184A, TMEM220, TMEM229B, TMEM233, TMEM87B, TMEM97, TMPO, TMT1A, TMTC2, TMX4, TNC, TNFAIP2, TNFAIP3, TNFAIP6, TNFRSF12A, TNFRSF14, TNFRSF21, TNFRSF8, TNFSF10, TNFSF14, TNFSF4, TNFSF9, TNNT2, TNS1, TNS3, TNXB, TP53I11, TP53I3, TPM1, TRABD2A, TRAF3IP2, TRANK1, TREM1, TRERF1, TRIB2, TRIM14, TRIM47, TRIM5, TRIM59, TRIM63, TRIO, TRPM3, TSKU, TSPAN13, TSPAN2, TSPAN5, TSPAN8, TTC9, TTLL4, TUFT1, TVP23C, TWIST2, TWSG1, TXLNB, TXNDC5, TXNRD1, TYMP, UACA, UAP1, UBASH3B, UBE2L6, UCN2, UCP2, UGCG, ULBP1, UNC5B, USP35, USP53, VAMP5, VCAM1, VCAN, VDR, VEGFA, VGLL3, VIPR1, VSIR, VTN, VWA1, VWA5A, VWCE, WNT5B, WT1, WWC1, XPNPEP2, XRCC4, XYLT1, YIPF5, ZDHHC11B, ZDHHC14, ZFP36L2, ZFPM1, ZNF117, ZNF219, ZNF281, ZNF365, ZNF460, ZNF485, ZNF597, ZNF608, ZNF69, ZNF699, ZNF704, ZNF805, ZNF860, ZPLD1, ZSCAN31, ZSWIM4
Column: 12964_2019_449_MOESM3_ESM.xlsx-Differential_TGFb1-name

Genes (85): ACTA2, ACTB, ACTN1, AP1B1, BCAT1, BGN, BHLHE40, BIRC5, BPTF, CALM2, CAPZA2, CCN1, CDK11B, CGNL1, CNN1, COL5A1, COL5A2, CSRP1, DDR2, DHX16, DKK3, EIF3A, EPRS1, EXOC3, FNDC3B, GADD45B, GPX4, HYOU1, IGFBP3, INO80E, ITGA11, KDM5C, LACC1, LDHA, LIMS1, LMO4, LTBP2, LUC7L2, MAP4K4, MGMT, MICAL2, MRPS18B, MT-CO1, MT-CYB, MYL9, NIBAN2, NMB, NSD2, NUAK1, NUCLEOLIN, PALLD, PARP1, PHLDB1, PLEKHA4, PLEKHO1, PLS3, PPP1R13L, PYCARD, QPRT, RALB, RERE, ROCK1, S100A6, SCARA3, SERPINB6, SERPINE2, SF3B5, SH3BGR, SH3PXD2A, SRRT, SRSF6, SSC5D, TAGLN, TCEAL4, TCP1, TLCD2, TNFRSF1A, TPM1, TPM4, TRIP12, TSG101, TXNDC17, UACA, UBE2E3, UXS1
Column: 12964_2019_449_MOESM5_ESM.xlsx-Diff_TGFb1_EV-name
Caption: the cells (Fig. 3a). We found 90 differential RNAs in TGF-β1 EVs, whereas only **5**  Additional file 5: Table S4. RNA-Seq results and differential transciptome analyses of HPASMC-EVs treated with TGF-β and BMP4. (XLSX 6597 kb)

Genes (5): EMC10, MAPK12, MBD1, PKP4, TXNL4A
Column: 12964_2019_449_MOESM5_ESM.xlsx-Diff_BMP4_EV-name

Genes (566): ABHD17A, ABLIM3, ACAT2, ACOT13, ADIRF, AGK, AHSA1, AIP, AKR1C1, ALAD, ALKBH7, ANAPC11, ANP32A, ANP32B, ANP32E, ANXA2, ANXA5, ANXA6, APOL2, APRT, ARID5A, ARPC3, ARRDC4, ATG10, ATP5F1D, ATP5F1E, ATP5IF1, ATP5MC2, ATP5ME, ATP5MF, ATP5MG, ATP5MJ, ATP5PD, ATP6V1F, AURKAIP1, BBLN, BCL2L2, BEST1, BIRC5, BTF3, BUD31, C19orf53, CA11, CACNG8, CAMTA1, CAPNS1, CBR1, CCDC107, CCDC124, CCDC167, CCDC85B, CCL2, CCND1, CCNDBP1, CDC42EP5, CDK11B, CDKN2A, CENPB, CFL1, CGNL1, CHCHD2, CHCHD7, CHLSN, CHMP2A, CLTA, CLTB, COA4, COPE, COPRS, COPS6, CORO1C, COTL1, COX4I1, COX5A, COX5B, COX6B1, COX6C, COX7A2, COX7B, COX7C, CPPED1, CRABP2, CRLF1, CRTAP, CSTB, CWC27, CXCL1, CYC1, DAP3, DBI, DDIT3, DDR2, DDT, DECR1, DGCR6L, DNTTIP1, DRAP1, DYNC1LI2, DYNLL1, ECI1, EDF1, EEF1A1, EEF1B2, EEF1D, EGFL7, EIF1, EIF3A, EIF3F, EIF3G, EIF3H, EIF3I, EIF4EBP1, EIF5B, ELOB, EMC6, EMP3, ENKD1, ESF1, ETFB, EVA1B, FAAP20, FABP3, FABP5, FAM219A, FAM50A, FAU, FBL, FBXO32, FBXW4, FDPS, FIBP, FIS1, FKBP1A, FKBP2, FKBP8, FLOT1, FOXO4, FTH1, FTL, FXYD5, G0S2, GAB2, GADD45GIP1, GAPDH, GDF11, GET3, GNL1, GPATCH4, GPX1, GPX3, GPX4, GSTP1, GUK1, GYPC, H2AJ, H3-3B, HAUS1, HCN2, HIGD2A, HMGA1, HMGB1, HMGN5, HNRNPA1, HNRNPA1L2, HNRNPA1L3, HNRNPA3, HNRNPH3, HRAS, HSBP1, HSPB1, HSPB6, HTATSF1, HYI, HYLS1, IDH3G, IFI27L2, IFITM1, IFITM3, IFT54, IGF1, IGFBP6, IGIP, ISCU, JOSD2, KCNK6, KIF1C, KIF22, KIF3B, KXD1, LACC1, LAMTOR2, LAMTOR4, LDHB, LGALS1, LGALS3, LIPG, LPAR1, LSM3, LUC7L2, LYPD1, LYRM4, MAD2L2, MAFK, MAP4, MAP4K4, MAPK12, MAPK13, MBD1, MCRIP1, MDH2, MDK, MEA1, MED11, METTL5, MFF, MIF, MLST8, MLYCD, MMP1, MMP24OS, MRNIP, MRPL37, MRPL52, MRPL54, MRPL58, MRPS18A, MRPS18B, MRPS21, MT-ATP6, MT-ATP8, MT-CO1, MT-CO2, MT-CO3, MT-CYB, MT-ND1, MT-ND2, MT-ND4, MT-ND6, MT2A, MTURN, MYG1, MYL12B, MYL5, MYL6, MZT2B, NAA10, NAA38, NACA, NAP1L1, NBDY, NBPF10, NBPF12, NBPF19, NBPF20, NDUFA2, NDUFA3, NDUFB10, NDUFB11, NDUFB3, NDUFB5, NDUFC1, NDUFS5, NDUFS6, NDUFS8, NET1, NFKBIB, NHERF2, NMB, NME4, NOP53, NPM1, NQO1, NSA2, NSD2, NSRP1, NUCLEOLIN, NUDC, NUDT16, NUDT2, NUPR1, NUTF2, OARD1, OAZ1, OCIAD2, OLA1, OST4, PABPC1, PABPC3, PAF1, PALLD, PANK2, PARK7, PCGF2, PDAP1, PDCD5, PEBP1, PELP1, PFDN2, PFDN5, PFN1, PGPEP1, PHB1, PHB2, PHF14, PHLDA2, PHPT1, PIN1, PINK1, PKP4, PLEKHA4, PLIN3, PLP2, POLR2E, POLR2J, POLR2L, POLR3GL, POMP, PPDPF, PPIA, PPM1G, PPP1R14B, PPP1R3C, PQBP1, PRDX1, PRDX2, PRDX5, PRDX6, PRELID1, PROCR, PSMB1, PSMB4, PSMB5, PSMC1, PSMC5, PSMD4, PSME1, PSMF1, PTGR1, PTMA, PTMS, PTPN11, PYCARD, QPRT, RAB13, RAB3IP, RABAC1, RABEP2, RAC2, RACK1, RAI14, RALA, RARRES2, RASSF3, RBM8A, RBP1, REPS1, REX1BD, REXO2, RFLNB, RHOC, ROMO1, RP9, RPL10, RPL10A, RPL11, RPL12, RPL13, RPL13A, RPL14, RPL15, RPL18, RPL18A, RPL19, RPL21, RPL22, RPL23, RPL23A, RPL24, RPL26, RPL27, RPL27A, RPL28, RPL29, RPL3, RPL30, RPL31, RPL32, RPL34, RPL35, RPL35A, RPL36, RPL36AL, RPL37, RPL37A, RPL38, RPL39, RPL4, RPL41, RPL5, RPL6, RPL7, RPL7A, RPL8, RPL9, RPLP0, RPLP1, RPLP2, RPS11, RPS12, RPS13, RPS14, RPS15, RPS15A, RPS16, RPS17, RPS18, RPS19, RPS2, RPS20, RPS21, RPS23, RPS24, RPS25, RPS26, RPS27, RPS27A, RPS28, RPS29, RPS3, RPS3A, RPS4X, RPS5, RPS6, RPS7, RPS8, RPS9, RPSA, RPSA2, RTL8C, RTRAF, S100A10, S100A11, S100A13, S100A16, S100A6, SAMD4A, SAP18, SART1, SAT2, SEC13, SEC61B, SEC61G, SELENOH, SELENOM, SELENOW, SEM1, SERBP1, SERF2, SET, SF3A2, SF3B5, SH3BGRL3, SH3PXD2A, SIVA1, SKP1, SLC25A5, SMIM10L1, SMIM19, SMYD3, SNRNP25, SNRPB, SNRPD1, SNRPD2, SNRPE, SNRPF, SNRPG, SNTA1, SNX3, SNX8, SOD1, SPAG7, SPOCD1, SRM, SRP14, SSBP1, SSU72, SYF2, SYNJ2BP, SYNPO, TAF10, TAF12, TAF15, TAF3, TAGLN2, TALDO1, TBCA, TCEAL3, TCEAL4, TCEAL8, TCEANC2, TCTA, TGFB3, TIMM8B, TIMP1, TLE5, TMA7, TMEM219, TMEM54, TMSB10, TMSB4X, TOMM34, TOMM40, TOMM7, TP53I3, TP53INP2, TPGS1, TPM2, TPT1, TRAK2, TRAPPC2L, TRIR, TRMT112, TSC22D3, TSLIG1, TSPYL2, TSR1, TSR2, TSR3, TXN, TXNL1, TXNL4A, UACA, UBA52, UBALD2, UBB, UBE2L6, UBL5, UBXN1, UFC1, UQCC2, UQCR10, UQCRB, UQCRQ, UXT, VASH1, VEGFB, VIM, VIRMA, VMA22, VPS33B, WASHC3, WDR45, WWTR1, YBX1, ZCCHC24, ZCRB1, ZEB1, ZEB2, ZMAT2, ZNF326, ZNF358, ZNF428, ZNF761, ZNF768, ZRSR2, ZSWIM9
Column: 12964_2019_449_MOESM2_ESM.xlsx-EV_enriched_Genes_Untreated-name
Caption: in HPASMCs and their released EVs we used low-input RNA-Seq. We detected transcripts from **2**  Additional file 2: Table S1. Enrichment analysis of healthy HPASMC-EVs versus their donor HPASMCs. (XLSX 6647 kb)

Paper: PMC6839246
